Paper: PMC12818244 (part 4 of 5)
Gene lists read by software from the paper's tables and supplementary files (Rummagene). Names were converted to human gene symbols, whatever the organism studied; row order is not kept.

Column: mmc5.xlsx-Cluster_EPI-Gene
Genes (2380): CUL9 DLGAP3 STOM OR51C1 SV2C GTF3C1 MINPP1 KAT2B NXPE3 PRKD1 SLC9A7 RRAGB RSPH3 BEX3 KCNIP4 SLC8A3 PGBD2 ZBTB34 CACNA1I KCNC4 PDZRN4 LRRC2 CERKL KCNN1 SNX24 SLC45A3 DYNC2H1 DNAJC6 CCDC6 ARAP3 RILPL1 ZEB1 CNTNAP5 ZNF177 FHOD3 CFTR TMEM158 NFYB TRIM36 EAF2 MIPOL1 PRRT3 IGF1R TCEA2 NLK FBLN5 ITGB4 SERINC1 GTSF1L DCLK1 BEX5 C12orf75 MIB1 FRRS1 PPP3CB CACHD1 FBXO5 FKBP10 LRP8 RHOBTB3 UCHL1 MAP3K8 LIN7A PPP2R2C ATP6V1G2 ATOSB ADRA1A CHSY3 SYK TDRKH ZNF684 CBX6 HSF5 ZSWIM4 ZNF397 AASDHPPT IFT46 MKX MEX3A HEXD ALDH5A1 GNA14 MDK ZNF711 TMEM45A RTN1 PHGDH MAOB HDAC8 MAP1B HMX1 NR1D2 ZFP14 ACAP1 NELL1 RXFP4 DRC7 ARL14EP NEGR1 PEX2 SATB1 ZNF232 SLC41A3 CFAP69 MORC1 BCL2 NIPAL2 TUBA1A NAV2 FAM53C TMEM38A SGPP1 MPP3 RASGRP1 TRPC1 DSCAM STAT1 SEL1L2 CCDC40 STMN3 ELAVL4 SIX4 MECP2 BEND5 COL25A1 NARF JPH1 SCAMP5 CALCRL NMU STARD5 BRIP1 LEF1 ERO1B MARCHF11 DDIT4 CDH6 TMEM150C CLSTN3 SLC38A4 ABHD17B KCNAB2 TEX11 VWC2 SLC27A3 SAMD12 UBE2QL1 UACA NUMBL SPARCL1 NPFFR2 SLC16A7 HS3ST3A1 GMPR ARL6 CDH7 LRRK2 ZBTB26 TLE4 PLA2G7 PARP1 MMP17 DOK2 EXO5 CNTN3 DPYSL3 DOCK10 RBMS3 AGBL2 C2CD5 LXN TAF7 GPR50 DKKL1 SLC19A3 TRPC5 IVD FAM171B SCIN THRA LRRC17 KIFAP3 TMEM178B SGO1 SDK1 PIGP IFI6 WDR64 SNAPC1 PAQR7 TANC2 MPPED2 CTNND2 SH2B2 LRMDA BAD ZNF333 CLIP4 LEPR TLR8 VWC2L N4BP2L1 BMPR2 OGFOD2 NREP COX16 PPM1J HTRA3 ADAMTS20 PLS3 ATRNL1 JAKMIP1 SLC12A9 CCDC136 TNFSF4 ARHGAP22 PPM1D SH3BP5 C1QTNF12 MPP2 DOK6 ABCC1 CACNB2 WDR86 H3-3A FBXL7 GAP43 INO80D ORAI3 ZSCAN10 CHGA FZD10 SMO REC8 TENM4 DCLK2 LRRC8C TBC1D8B CDO1 PTPN13 THRB TMEM106B MBNL1 FSTL4 BCKDHB SORCS1 CYRIA YBX3 FOXO1 PCDH20 TOX3 MSH2 HMCN1 TBC1D30 SYNC PELI2 CACNA2D3 STK26 SPIN3 E2F7 SYT4 ADGRL4 DLG2 KDM5D SNAP25 TNIK HMMR DYNLT5 PCSK1N TNS1 CAV1 ARSA CAMK1D IL18 PSRC1 LHX8 NUP62CL PTPRK KCNJ3 NPHP4 CRABP2 SEMA5B KCND2 ADAMTS3 SLF1 LNPEP CAPRIN2 NRG3 ZIC3 SUPT3H NPY1R VSIG1 PDE4C NSD1 RSBN1L CEP97 SFXN5 SLC43A1 SLCO1A2 RIMKLA RGS12 NMNAT2 TRIM9 TOP1MT SLCO3A1 NUDCD1 CREG2 PADI2 NBEA PRDM14 ITM2C ATXN1 MAMDC2 PDE7B CNTN1 TNFSF13B DHX40 CNMD LSAMP ZNF630 PALD1 CHST15 TUBB4A CHST3 LRRTM3 MEGF10 DPF3 DYDC1 PLPP1 DGKB TSPAN2 SCN2A BRINP2 DSCAML1 MGMT ZBTB44 BBS1 ADARB1 FZD5 ETV5 PPP4R4 SPATA7 TTC39B BDNF MLLT3 MBNL3 B3GAT1 IL12RB2 PCDH18 LPAR4 UGT8 SLC8A2 COL13A1 NRIP3 WDR54 KLHDC8A PRCP STX1B FBN3 DCDC1 PCOLCE2 KCTD16 SLC4A10 QPCTL ZC4H2 TPMT ADAMTS13 COX7B2 PIK3CD CHRNA3 TENM1 LRCH2 CHAC1 ZNF483 USP13 GALNT13 RPGRIP1 NPY5R INA METTL8 PLA1A LMTK3 KLHL28 RASSF5 SUSD4 PLD5 MLKL NXPH1 LGALSL TNRC6B SIAE PCK2 HNF4G SYT1 CDKL2 RFX7 PTBP2 POLI HS3ST1 ZMAT3 ARHGAP15 KHDRBS2 AP3M2 NEFL ROBO2 SLC12A1 DUSP15 PRKCB BST1 COL9A1 ELAVL3 DYNC1I1 TTPA BICC1 PLEKHD1 ENPP1 ADGRB3 PRR14L TUSC3 FAM110C NDRG4 RSPH4A RNF208 PCDH17 COL4A4 GAS2 TCAIM THSD7A CYP39A1 HERC6 SMOC2 RFX4 ADAM23 CLIP3 CHN2 NMNAT3 KIF1A FA2H CXCL14 HECW2 DOP1B GCNT1 ARMCX3 BORCS7 NCALD FAM221A ACER2 RFX3 CASD1 RIC8B SGSM3 APLP1 IGFBPL1 NR3C1 CDH8 AHRR LRRIQ1 OLFM1 SLC35D3 PID1 PHKB HOMER3 PROX1 RAB39A NCAN COL16A1 TPK1 OPRD1 SLX4 ZDHHC17 PUM2 APC2 ADGRV1 KIF26B KANSL1L GRIK2 ZSWIM5 SMARCAD1 CD24 PGBD5 ZMYM4 INPP4B HES3 DSTYK FBXL17 RUSC1 TNRC6A LPL PARM1 FGGY GRIA3 ETV6 IFT74 NSUN7 AJUBA PSORS1C2 FRMD5 ACSBG1 ZNF292 IL17F ZNF521 HSPA4L SASH1 IGSF10 IPO8 TMEM25 ZNF404 TMEM59L TMSB4X CCNB3 FREM2 PRKCH TSPOAP1 QSER1 TRAF3IP2 MTCL1 SLC6A9 GRID2 TULP3 CREB3L4 BNIP3 XYLT1 NES KCNK10 SCRN2 NME5 CPVL DNASE1 CASS4 USP9X MYO1G CDK19 PKD2L2 BNC1 COL11A1 UST TINCR TGFBR1 MAN2B2 FAM149B1 PHF14 PTPRN ATP1B1 LTBP3 ZNF148 MATK GALNT5 CNTNAP4 KIF20B AFG1L RNF44 KIAA1958 TMPRSS2 WDR72 STK33 RTTN JMY DOCK8 THBS1 OR51G2 GRM5 CXCL12 RDH5 RFX5 MX2 ATXN7L1 IFT80 CNTLN PHIP GPC4 SYCP1 STK32C CCDC85A SOCS5 ANKRD33B RTL4 NOL4 VASH2 RIIAD1 CRHR1 SAMD13 ZNF672 COL5A3 ZFAND4 ELMOD1 BUB1B PLAG1 RGS22 KANTR GPR63 ECE2 ANTXR2 FSD1 COLGALT2 SCN3B MSANTD3 CD99L2 CCPG1 CADM3 HDGFL3 GOLM2 RRAGD IGFBP4 TMEFF2 ELMO1 NTNG1 COPG2 MGST1 PCMTD2 ADAMTS12 MANEA ADCY8 MGAT4D TOP6BL AKNA DNAH8 TCFL5 PIK3C3 FAM163B KLRG2 GAD2 KAT6B MXD4 FRY ZNF396 LPIN1 HTRA1 JPH4 SUGCT USP11 ZNF567 PLEKHM3 MYB SH3KBP1 ZC2HC1A C10orf90 RIMBP2 RPS6KA6 AHR SVIP PDE11A ATF2 RUNX2 CHIC1 LHFPL3 TUBA4A FAM111B GIN1 TMEM74B NKAIN4 MTURN TMEM178A BNC2 IL1RAPL1 GIGYF1 SYT10 GABRB1 EPHA6 YLPM1 SAV1 TMEM121 ASIC4 LRP4 TMEM26 FRA10AC1 ABCD2 ZBED8L STIM2 ARHGAP20 GALNT6 GRM7 SOX2 EVC CARF ITPR1 AKAP5 DDIAS PPM1E ZNF385C WNT8A PRMT8 XPA GALNT7 FNDC5 RTKN2 GABRA5 ZCWPW2 ANO9 ZNF185 KLHL14 GRM8 SGIP1 LOX ZDHHC15 PAK3 BEND4 STC2 FGD5 GLRB MAGI2 ZNF649 CPNE8 SMARCD3 CYLD DTNA SEMA3D CELSR2 ZUP1 CGAS IRAG1 CORO6 KIAA0319 TRPS1 PPP2R3B SPOCK1 FZD3 PRRT2 CALB2 B3GAT2 RNF180 NKX1-2 LRRC19 ANGPTL2 TAP2 PHYHIPL FRMPD4 TTC39C UNC13C FAM53B H2AC25 CYB561 SGSM1 ADAMTS2 SLC5A7 KLHDC9 B4GALNT4 MCC CELSR3 PLCB1 TRIM8 LARGE2 DZIP1 TDRD5 PPP1R42 STEAP2 SMIM13 MEIS3 KCNQ2 SLCO5A1 EPHB3 TM6SF1 CAMK4 CHL1 NLGN1 PLEKHH2 TESPA1 DLG3 IRS1 PTPRR SYT14 RNF150 CSF1 COL2A1 IKZF1 CD34 CCR4 TMEM131L ZAR1 EYA4 NUF2 RADIL GNGT1 GRIA2 MMP16 APOF DENND4B PDE1C KCNK2 NCAM2 CLSTN2 RCN2 CSDC2 MACROH2A2 GLS2 TDRD10 BEND7 ABCC3 PIANP MGAM2 MYO5C SNTB1 KLF7 RIC3 NPTXR PIM1 G2E3 KCNMA1 SHF NRGN GFOD1 EGLN3 ULBP1 RBM46 CCDC85B GPR25 PTCHD4 PTCH2 PGM5 ABCA5 ZC3HAV1 VSIG10 CUX2 DRAXIN REV3L HAO2 GABRA3 VGF SCAMP1 RBFOX1 SALL2 SLC13A1 AKAP9 CDH12 FGF19 RUBCNL RNLS TPD52 ARMCX2 RBL2 COL4A3 SLC1A5 OPRL1 SLC2A6 OSBP2 SH2D2A TUB MGARP TTF2 NME4 FAM171A1 CAPN3 TMEM62 DPEP1 HERC5 STC1 RTN4RL2 LRRN1 STAT4 TLR7 VEGFC MATN3 POU3F3 PCDH10 ODAD2 UCMA PHF21B SLC39A10 TECTA TLDC2 SRRM4 LRGUK FOXO3 BMPR1A ZNF831 SHISA9 DCC HAS1 TEX9 MTCL3 RPH3AL C8orf88 SLC18B1 AHSP DCHS1 APLF PCMTD1 PAK6 ARHGEF2 CACNG7 EMB TIGD7 CEP15 LPCAT2 CCDC24 IL1RAP ADGRL1 GTPBP8 TAPBP UBE2E3 SLC16A3 ERBB4 EBPL MBTD1 PHKA2 CEMIP2 LIPI SEMA3C GREM1 IGFBP2 LETM2 USP53 NEURL1B MERTK GJC1 GUCY2C CXCR4 FZD2 RAB30 ACTC1 AP1S2 FIGN TNFSF11 INPP5D SLAIN1 LAMA4 AKAP19 L1CAM ABCC8 BBC3 HHLA2 RAB3C SHC3 PDSS2 PBX3 PLCG1 LIN28B KCTD1 MYO5A SVOPL NWD2 SCUBE3 SIAH3 DTX4 GUCY1A2 ATXN3 ZNF219 MAPK13 CXorf38 FUT8 PAK5 KDR KCNQ5 RHBG TMEM145 ATR REPS2 CNTNAP2 FIBCD1 AOX1 PYGL NAV3 AASS TUBB3 ADGRB2 MGAT3 RGS10 SEC31B LARP6 ASPH MBLAC2 MSI1 EPSTI1 DCUN1D2 IRS2 SH3YL1 TGFB2 PFKP TP53I3 GJA10 PLXDC2 GABRG2 SHC4 IQCJ CTHRC1 ADAM20 USP48 PRKG2 ZAR1L SDC2 ZBTB12 PITPNC1 CALCR CD37 GRAMD1B NRCAM CD226 KCNG2 SOX3 HIF3A NDST3 MMD2 NXN MMP2 PHTF2 SCN9A RASGRP3 OTX2 HDX VSX2 PHF3 TCEAL9 PIWIL2 ZBTB8B ANTXR1 ZNF454 PROM1 TGFA MAP3K4 ENTREP1 USP28 SCN1A ADCY3 TRIB2 TVP23A NT5DC2 DDX25 PELI1 APCS GLP1R FRAS1 ABCG1 PCDH9 TSHZ3 SEMA4C TNNI3K PAX1 BMF FOXO6 PLXNA4 DOCK3 ACP5 AUTS2 GYG2 CAND2 PHLDA3 GLIS1 ZNF488 C20orf96 SLC6A6 SLC24A2 KLHL23 SCG5 OTULINL FAM111A PIP4P2 CA8 RBM20 NEK10 TRIM46 KIAA0408 PLCL1 ITGB8 ARID5A KCND1 PUS10 TFDP2 FGF11 ATP2A3 CD70 DPYS CPLX2 MFAP3L GLRA1 SH3GL2 PCSK5 CACNB4 CGRRF1 SYT11 MCTP1 MGP GUCY1B1 CACNA1G FBN1 CFI PADI6 TNFAIP2 ROR1 CALR3 FNDC3A CA10 TRIM25 SERTAD4 RAD51AP2 OVOL2 ZNF827 WASF3 GRK3 MYBPC1 ARX CCDC18 FAM13C HIP1 NOX4 INKA2 ATOSA CA12 CCDC172 NKIRAS1 DND1 FAM3B FAM135B CASP9 GALNT16 TRIML2 URGCP ADAMTS19 FGR ULK1 XRCC5 PLAC8L1 PROKR2 MARCHF8 CD79B GBE1 SEMA4D GPM6A TIAM2 PRKAR2B BCL11B CABCOCO1 CBR4 SPATA1 OXT COX6B2 UBE2E2 PTK7 ADAP1 RICTOR GRIN3A FHIP1A GABBR1 FGF4 PATZ1 ELOVL4 KCNIP3 SHISAL1 ZBTB5 TENM2 ALPK1 PKP4 RIMS3 RNF17 PDZD9 KCNK1 PDE3A IFT57 GLT8D2 NAV1 KDM7A EFCAB11 CDC42EP5 ERAS LAPTM4B NFIA ST6GAL1 FGF2 ZNF667 FGFR1 AUH ARHGAP45 PPP2R2B SPRY4 SPOPL SPAG1 DPYSL2 ZBTB43 C9orf72 RAD51B SHROOM2 LRRC20 PCDHAC2 RC3H2 NRXN1 CLDN9 NME7 SYT16 EPHA7 ZNF385B BEX1 FRMPD3 PLD2 FSTL1 NFE2L3 TMEM132D PIK3R5 NKX6-2 MYO1B HSDL1 CTSF SESN3 YPEL4 TMEM63C GNMT ATP8A2 KCNN2 COLQ PIWIL4 SORL1 HTR1F C4orf46 ETNK2 CCDC28B CMYA5 ZNF618 NPHS1 PIK3IP1 ADD2 UNC93B1 FGF8 SAP30L SCAF8 RRM2B PLAGL1 CDH11 URI1 SGCD SNAI2 PCDH1 TMEM163 SP4 PCDHGA4 ADGB KCNT2 MBOAT2 DBX2 ZNF383 RCAN2 GABRB2 IL17RA TAF8 NOTCH1 KCNH3 TFAP2C NLRC5 ADAR RBMS2 SLC6A17 PARP8 BATF3 PIEZO2 ZNF804A ACACB LMCD1 ZMAT4 CNIH3 FMN1 CARD11 ZNF226 TMEM67 EPS8L2 IGSF8 CRACDL ABI2 SLC26A5 ST8SIA6 GPR87 METTL15 PWWP3B FGF12 MPPED1 TSPEAR PRSS12 CHST7 PGCKA1 PRF1 LYPLAL1 MED12L VSNL1 BARD1 MEIOC CDKL5 STEAP1 OGDHL COQ8A HPSE2 PRKRA GPHN SAMD4A TSPYL5 SOCS2 SNX10 NEK5 ARL4A SLC38A11 PANK1 CALCOCO2 ANGEL1 CCDC88A CYFIP2 ADAMTS16 LZTS1 SIRT5 KCNB1 PRDM5 STAC HELLS EBF3 CACNA1H TBC1D19 MAST1 PAPSS1 LRRC4C SNX32 XKR4 AEBP1 MGAT5B MDFIC RCBTB1 LRAT P2RY14 NIBAN1 GRM4 ZFHX4 CCND3 C7orf57 CDC7 GRM1 KCNQ3 HCN1 PSD2 SPACA1 EPC1 BAZ2B RCOR3 CPNE4 ILDR1 SMS RAP1GAP ELP4 RASA3 VRTN HS6ST2 ADORA1 RNF220 RGS17 DPP10 MSS51 ECI2 APBA2 LRFN4 PCDH8 DCBLD2 PPP2R3C AXL HS6ST3 PPP1R14C PSIP1 SLIT2 MCTP2 GLI1 PTPRS ARHGAP44 CAPS2 SEMA3B TFEC JCAD CCDC82 XKR6 PNKD NHS STXBP5L LAMC3 FBP1 JAKMIP2 DCT ACTG2 IRX2 SLC24A5 EZH1 BBS9 KIAA0040 PLD6 ANKDD1A SNTA1 MAN1C1 DCHS2 RAMP2 MAGED1 ZC3H12B IL21R LRATD1 PRKACB SEMA5A TET1 GAS2L3 UPP1 GRIP1 KIAA1217 AQP11 SANBR R3HDM2 CEND1 ID4 RIMS4 KCNG3 LRIT3 TRHDE ATP10D L3MBTL2 HS3ST5 GRIK3 CCDC181 SORT1 MTHFD2L ADCYAP1R1 ADARB2 B9D2 ITSN2 TTLL7 GLI3 SLC2A5 HHIP ZFHX3 C1QTNF4 GAD1 LRP1B ZNF461 RANGRF SMC1B HEMK2 FAM178B TESMIN ZDHHC1 GALNTL6 GJA1 CACUL1 MAP9 C6orf163 CTTNBP2 RGS9 LAMP5 CFAP77 BDKRB2 SGCB ARHGEF28 SLC2A13 DAB1 MYEF2 WIPF3 YBX2 CDKN1C ZNF311 KMT2A ADCY1 HLCS ECT2 PFKM BACH2 KCNMB3 BNIP3L SOD1 TTYH1 PDGFRB CRMP1 TRIP6 CERS6 C15orf61 SLC1A6 TMEM164 ZNF362 GDAP1L1 SNRNP35 ZNF182 MMP1 CEP290 JAM2 CYBA TGFB1I1 TTC21B KIAA1549 GABRB3 NEXN NELL2 B2M DDB2 PCYT1B PRLHR SYT2 THNSL2 HECW1 FRZB ASCC3 ANKRD45 CFAP206 EFS HCK WDR17 STOML3 GPX8 IGFBP6 ZFAND6 PGAP4 GSDMD STPG4 GLIPR1L1 IL20RA UBE3D TLR2 ROBO1 ANKEF1 DYRK3 INSR HS3ST2 DNMT3B IKZF3 NODAL FAM227A ZYG11B ANKRD34B CDX4 GGCT RBFOX3 DEGS2 HFM1 DOCK2 PRDM16 MDN1 CMC1 KCNJ2 DACH2 COL21A1 METTL21C KCTD8 ADCY2 PRAM1 RNF152 ZFHX2 ST8SIA5 SHANK1 CCDC91 EVC2 HLA-DOB VLDLR SMYD3 PRKCQ CENPF PDK1 LRRC49 RIMS1 PHC1 TNN ACOT12 KIAA0586 GRB14 EML4 ASTN2 SLC7A3 CXXC4 COXFA4L3 CCDC39 ECT2L NTRK3 ACADL RNF128 ZYG11A GPR161 PIH1D1 GRIP2 ARMCX5 IL17RD PRDM7 LDLRAD4 MTF2 ARMCX6 PGAP1 SCN8A MAP2K6 NHSL2 PDZD4 FOLR1 WNT16 RALYL NPHP1 TMC8 WIPI1 BBS10 RANBP3L METTL25 AXDND1 FUT1 FREM1 SV2A NTM DGKK ZNF354C C1orf141 CNTN4 DIAPH2 ACTA1 ZNF286A SCRN1 ARFGEF3 CFAP20DC ERC2 CES5A GTF2I BEX4 DES PACSIN1 HDAC5 GABRG3 COL1A2 PDGFA BRD3OS MAP4K1 ATG10 IKZF2 STAMBPL1 ADPRH CBR3 FBXO43 IGFBP3 SFRP2 EFNA5 STAU2 RCOR2 DPPA4 PTPRD CCK ASS1 DNAJB6 ANPEP BCOR SEPHS1 SLC22A17 CPQ SEPTIN6 RGS7 UNC79 JARID2 NDN JAG2 AAMDC FLYWCH1 RNF214 ZNF532 ASXL2 LRRIQ3 ACSL4 NCAM1 SLC35F3 WNK3 ZDBF2 TRIM24 NOD2 CYP4B1 CBS CDC42BPA SLC38A5 PLOD2 CC2D2A CNTN5 PEG10 TBXT SIM2 GIPC2 MED17 PHACTR1 NUAK1 GPRASP2 NPHS2 SCML2 EPDR1 HDAC9 PDZRN3 SFRP1 CYBB KIAA1549L WNT3 SOHLH2 FN3KRP LINGO1 THBS3 SYTL5 CLYBL LRP2BP FGFR2 SERPINI1 UPF3B CTSL RNF2 KIRREL3 GBX1 FAXDC2 GALNT14 DNAH7 COL1A1 NFIB COL6A2 KLF12 TUBB2B PFKL GFRA1 SENP2 ITPR2 CD274 BMPR1B TRANK1 MGAM VRK2 ETV1 NDNF CCN3 SH2D3C TLE5 ANGPT1 ARK2C JAG1 TRIM33 TACR3 HHAT TPST1 RASGRP2 RNF182 IQCB1 CFAP91 HMGN3 TDRD9 CHRNB2 BICD1 ZBBX NOS1 KCNC2 KIAA0825 MASP1 EPHB4 PTGER3 LHPP PDE8B GPR171 PAMR1 CNOT8 PARP12 PRDM11 TP73 COMMD1 MNAT1 CACNA1A GLI2 RGS7BP POFUT3 TMEM132B ABI3BP FYN TMEM47 CD83 FBXO15 TEAD2 MAGI1 MAPK10 SYT13 ZBTB7C SLC6A13 GPD2 SMIM17 USP44 STARD6 CTSO FBXO16 CRPPA TGM3 WDR35 RARG YPEL1 THSD1 FOXD3 LPCAT1 KIZ CDH18 SLC4A8 FSTL3 GRAMD2B MYT1 NKAIN3 HIBCH CDH1 TCEA3 CACNA2D1 TTC3 CLVS2 CSRNP2 SLC12A6 FANCL IRAK1BP1 NSL1 SOX11 KLHL24 ZNF565 WFS1 MORC3 CPNE1 CDCA7 NIPA1 SLIT1 PDE3B NRN1 ADORA2B NALF1 ELFN1 ACTA2 NCF4 MYRIP DHTKD1 CFAP54 KCNB2 NLRP12 SNURF PNPLA8 SCOC ZNF280D OCA2 GABRA4 DOCK11 PRXL2B NFATC2IP PDCD4 JAKMIP3 FYB2 SEMA6A BCAT1 BTBD8 GRIK4 FAM43A FAM135A P3H4 JAZF1 FAM234B SLITRK4 EMSY SHE ANO1 KCNH2 SLC39A14 C9orf85 EIF4G3 ASAP3 DYNLT3 SLC37A1 MAL2 NXNL2 PPHLN1 WAS PPP1R3E DNAH11 FGF14 GRIN2B ITGA4 TMEM60 IQSEC2 DLG4 EPHB2 TUT4 SLC6A11 ARHGAP28 PDGFC TLL2 IL23R SLC26A11 CEP126 SLC16A12 ZNF354B QRICH2 MYOM2 FNDC1 DNAI4 CCDC191 ADCY7 EFEMP1 GALNT17 SLC16A4 FMNL3 TMEM132C MARVELD1 DRD2 CHD9 STK32B BACE1 UBE2E1 RALGPS1 OPHN1 NTSR1 GALNT9 KDM4B CTPS2 PTN TSPAN18 SLC2A12 FAM81A GPR158 ITGA8 TMEM132A KDM3A NAB2 ZNF260 TLL1 NIPAL4 ZFP82 SPAG16 ANKRD37 HPGDS ZNF395 GPSM2 RFLNB B3GNT9 ZDHHC2 SAMHD1 LIMCH1 KBTBD3 SCAI TOX LIMD2 CUL7 ERBB2 GRIA4 CNOT6L MBD5 CHST11 CPE PAOX ADAMTS10 ADAM22 OSBPL6 DEUP1 GRIK5 ENO2 DOC2A BRINP1 LMO7 ZBTB25 GPRASP1 HGF MAP7D2 LHFPL4 AR SLC6A3 ARHGEF33 CLCN4 LRRC3B RABGAP1 POU6F1 NTN1 LRFN5 MOV10 IFT122 IGSF9 EDA MX1 P2RY1 CACFD1 PPP1R9A FAM13A ZNRF1 SLCO6A1 SPIRE2 TBC1D1 SYCP2 PLCB4 HBP1 SNCA GDF3 RNF217 SGCE CALB1 CD200 RAVER2 TMEM130 C3orf70 MCUB NSG1 SLC6A15 STAT2 DACH1 ATP6V0D2 ADGRG2 SPINK5 MFAP2 PSMB10 DCLRE1A DPP6 VOPP1 DNER MSH5 CYTIP ST8SIA4 CRISPLD1 CSRNP3 ADAMTS6 KIAA1328 MOXD1 ADGRL3 HIGD1C SYNGAP1 USP18 LDB2 DLGAP1 DPF1 OTOG DNAH5 AHI1 RAB6B TSPYL4 EYA1 TP53 FLT1 NKD1 COL5A2 XK MNS1 ENTREP3 MXI1 DOK5 FSIP1 ACAN LACTB2 PLEKHA5 SLIT3 RBM11 DNAH9 LEMD1 CCDC158 DIRAS2 CACNG8 HEXB PARD6G CAMKV DNAAF9 MYO1A MDGA2 NFASC KLHDC8B NEIL3 ABCG2 SPRED1 ST3GAL6 FOXB1 WNT7B CLGN MAPK8IP2 FBXL20 GRHL2 DDX4 RAB31 COL6A1 ZNF112 MAP10 ZC3H6 FAM161A HMGCR ADAM19 ZNF423 PPM1K KLHL5 ALOX15B MAP2 QPCT NETO1 SEMA6D CELF5 NAP1L3 ING3 LTBP1 MAP7 CDH9 ILDR2 UNC80 LANCL3 STK38L PACSIN3 ADGRL2 KLF17 DPH6 SLC1A4 ECHDC3 TNR STK39 IRF4 ALCAM TAC3 CD247 ASIC2 CYP1B1 RETREG1 GABRA2 RGMA ZNF365 PHACTR3 GSE1 PDGFD SNRPN DSC3 RIMS2 FBXO41 F12 EHD3 C1orf54 SQOR TRPM3 GFRA2 OLFM2 NR2C1 GPR155 RPS6KA2 RYR3 RBM26 CBLB SCN5A RALGAPA1 LIX1 THBS4 MTA3 SLC10A4 MFF AK8 ZFR2 ST6GAL2 FUNDC1 BCL11A ZDHHC21 TBC1D32 NALF2 FGD1 TM4SF20 KLK5 SLITRK6 PTGIS KCNC3 IL13RA2 DNAJB4 WNK2 KRTAP19-6 RTL6 KCNK13 ENPP5 DPYSL5 RBPJ CDH3 PIK3C2G NTN4 SLC35F1 MAGEF1 ABHD12B MCF2L2 CETN3 CAPN10 DGKI CRADD TGFBR3 BRINP3 GSX2 DCLRE1B LCLAT1 TSPAN12 RAB39B RSPO2 MAEL ZFP69B KIRREL2 PDE7A EIF4E3 HOMER1 GPR180 TRAF5 GRIK1 JADE2 PPFIA4 TAPBPL PHF21A SPATA6 LCTL PDK3 NADK2 GPR4 RGMB ACSL5 LDAH RFXANK RAB11FIP5 CLDN10 CDK15 AFF3 CFAP36 RNF125 ABTB3 LCP1 CHODL UNC5C KDM5B ANKS1B ZC3H12C JADE1 CORO1A ASTN1 EFHC1 CRYBG3 GABRG1 REEP2 ZMYM2 KCNH8 FJX1 BRSK1 PTPRU IRS4 TRPC3 GFPT2 MBIP ASXL3 RGS6 KCNH1 COL14A1 GRB7 MID1 ADAMTS14 CHST1 LMO2 PGLYRP4 EPHA3 REEP1 PTCH1 FSTL5 MYPOP LAPTM4A BBX ELAVL2 IMPG2 ATF7IP CCS ARL3 HLTF FRS2 GUSB PTPRT ADGRB1 TTLL9 PXYLP1 MICU3 ADCY10 KIF5A TENM3 FAM169A ZNF862 ONECUT2 ZNF35 XPR1 NANOG TYMS ABHD17C RSF1 CCDC15 CPAMD8 STPG1 SOX8 RFTN1 VIM PFKFB3 CECR2 IGDCC3 COL8A1 CACNA1C PLPPR5 RHBDD1 PTPN20 TKTL1 SHANK2 XPO7 GLCCI1 CACNA2D2 TMEM59 KIF5C CPT1C IQUB MGST3 TPH1 NXPH2 NAP1L2 TRMT9B PALM RAB11FIP4 AK5 ADGRA3 DRAM1 CWF19L2 FASTKD1 RAPGEF4 KBTBD11 PTPRB SYT6 HECA TTC8 CCDC88C FARP2 BTBD17 PPEF1 P2RY12 RAD54B GCNT4 NTRK1 SLITRK3 ZNF385D PORCN IFT27 PAX5 EXTL2 GPC5 HACD4 NMT2 DACT3 SYNE2 ANO5 EPHA10 PCYOX1L ANKRD31 LRP3 ALDOC DNMT3A TRIM71 PTPRG ITGA7 WDR93 RARB SFMBT2 PSAT1 TCF4 ETV4 LRRC9 SYNE4 LRRC7 ARMH1 ZNF644 LRTM1 NOVA1 CAP2 S100Z OBSL1 ATL1 SERPING1 GRIA1 CHD5 FNDC7 SULT4A1 LRRC10B ZNF37A PRR16 NETO2 RBM38 SMIM1 EFR3B NIPSNAP1 GABRA1 FRYL HS3ST4 FAM184B IFT140 MILR1 CDKN1A KCNMB4 PWWP2A PMEPA1 SPTBN4 TAFA5 IFNAR2 OPALIN ATPAF1 PLSCR4 TRERF1 NFIX EPS8 CNR1 TRPA1 LRRC8B TSPAN5 OPCML B4GALT6 FOXP1 THSD7B SLC44A5 INHBC CBFA2T2 RUNX1T1 RAB19 SSBP2

Column: mmc5.xlsx-Cluster_HYPO_Ea-Gene
Genes (791): MEF2C TCEA3 SLC61A1 SNAP91 S100Z DHRS7C DDX59 GCKR GNB3 KLF12 CD81 MPIG6B HRC CCL2 GPR158 KLHL21 MRC2 SAMD4A PI16 TMEM82 SPAG4 TMEM52 PFKFB3 IL6R PAIP2B IL5RA REDIC1 AKAP19 LCA5L PLLP CSDC2 DIRAS3 VOPP1 AMZ1 ELANE SESTD1 SIGLEC15 NR1I2 VILL PLAGL1 GJB5 EGFL7 IL34 APOBEC1 LRAT VIL1 APOH GTPBP2 RLN3 ANO9 CD2 DKK3 GK5 PRR7 SH3YL1 GSDME ASIC3 TRIM40 SLC12A7 IZUMO4 ARRDC1 FBXL20 NPSR1 IGF1R RFFL TEP1 GPR153 B3GLCT BACH2 CRISPLD2 CYBRD1 SLC37A1 DMPK CA12 CPM KIFC3 ETV7 RNF130 SLC6A19 GAL3ST2 FLI1 NOL4L ABHD17C CHAC1 GLB1 CIDEC DCLRE1A ZMAT3 TENT5A FOLR1 C6orf163 DNAH6 EPHB1 IGFBP5 FCN2 TVP23A CNNM1 FSTL3 MST1R BTBD16 SPP1 KCNK9 KLK14 IFNGR2 MCCD1 EXOSC5 GUCA2B PDE2A NT5DC4 HAMP MYOCD OCIAD2 ASS1 TGFB3 N4BP2L1 PLAUR CCDC141 CAMK2B BCL3 DNAI2 S100A4 TRIM62 DOC2B SLC6A9 ELF3 RNF24 LHFPL5 MAMLD1 P2RX7 AFAP1 RHOBTB1 MGMT NPPB RAB11FIP5 TMPRSS9 DDRGK1 GPR39 HHEX PLAU NMB MDM2 CPEB1 SYCP2 PHYHIPL ADAM8 BPIFB6 CCNE2 TBX1 TYR TEX22 GOLT1A KCNAB2 ZHX2 COL12A1 MGAM GRID1 PHLDA2 GCNT3 DLL4 ZEB1 PDE6A CTSW CDYL2 MTMR11 LAMA3 ATP2B4 PCSK5 STAG3 ZBTB42 NEIL2 QRFPR TBC1D9 POU3F2 CXCR4 LIX1 HBQ1 TNS4 FAAH DENND11 P2RY2 ENTREP2 MBNL2 ACSS1 CPT1A CATSPERG ARRB1 GRIN1 CMTM7 DNASE2 EPHA4 PDK4 PHEX IER3 NR2E3 LRRC2 ISG20 TLE2 FBXL4 DMRTA2 PNPLA2 SERPINE1 RNF141 LMBR1L SP6 TRIB1 SOX21 EBF4 ARG1 SASH1 ADCY2 TNFSF9 ZNF638 LAMB3 ABCC3 ABCC2 BLCAP NOX3 PHF11 SRRM3 SLC17A8 BRD3OS MXD4 SPIRE2 TAP1 PRICKLE2 HHIPL2 STX3 AP1S3 ORAI3 MSS51 NR2F2 KIT RFX4 SH2D3A KCNA7 DKKL1 AQP9 ADM2 FOXF1 RAB36 DMTN AMPD3 ADAP2 BBC3 CHST8 KCTD1 PTGR1 TGM2 STC2 SLC41A2 SLC6A7 CHGA URGCP GLRX CRIP2 C2 ZC3H6 SLC27A4 CLIC5 HCLS1 ANKRD37 JDP2 SCEL VAV2 CPNE9 PITPNM2 MBOAT1 OAF KLF4 TNNT2 GLB1L HIC1 F2RL1 PLAAT3 SLC41A1 ADTRP DUSP5 INPP5D PDCD4 YPEL1 HILPDA TOX2 BMP3 NGF ZFYVE16 ADSS1 DRAM1 RSPH14 CNTROB SLC8A2 CEP170B NOS3 APOC3 LYPD1 KHK CIMIP7 CYP26B1 HPSE STX4 ITGB4 CCSER1 CLMB JUNB GNPTAB TOGARAM2 EPHX1 RNF19B PSRC1 DNAI1 CBS CFD TFAP2A CDHR4 DUSP4 GAS7 SVOPL LRRC8C FLT1 FNDC10 ATG9B CREB3L1 RCVRN SOBP MEI4 DGKE MAPKBP1 CD109 DNAH17 BTG2 ST3GAL5 CDKN1A GPR22 TMEM200A CDO1 SPRY1 B3GNT8 SYNC KLK12 WDR44 EVI2A CFB SEMA5A ATP1B1 FIMP1 SYCE3 SGSM1 PDE6D BMAL1 PDPN PEAR1 LRRC69 MMP19 SLC6A15 NKD2 DGKA FYN NFKBIA FLCN ZC3HAV1 ATP2A1 TSHZ1 SCMH1 SH2D4B FMNL1 CAPG XKR4 RELB SLC47A2 SLC67A1 MYO7A TNFAIP3 GABBR2 RAB31 TMEM265 FAM151A SPATA16 PPIB GLRA2 C22orf23 MYO1A KRT10 EXTL1 FANCD2OS FBLL1 OLR1 LIMA1 TNS1 ASNS CENPV ZNF227 PIK3IP1 WNT9B EPHA2 ATP2C2 PPP1R3D NDRG1 TIMP1 IL18R1 FAM240B SESN2 ISX RAB15 ENPEP VGF MCU RAP2B RSPH6A PRRX2 SLC16A2 PALM DDIT3 HDAC5 NXPH4 SLC3A1 PDE8B PPP1R3C OR6V1 HMGCLL1 USP2 C11orf68 LOX MKX ZBTB45 FAM221A ADAM33 PHLDA3 CDC42EP3 TNNT3 PROCA1 CSNK1G1 C19orf38 SAG LRATD1 SLC22A15 MTURN CBX4 ELAVL3 TRIQK NPTX1 SFT2D2 CST3 PAOX DISP2 IFIH1 KLHL29 MSH5 ATP6V0B BCL11A CHRNB2 CIDEB DLEC1 STARD6 UBALD2 YPEL2 RASL11A MEIOSIN SH3D19 AQP3 COL5A1 FETUB YBX3 CREB3L3 SERPINF1 MPP3 RASSF9 CD63 AMPD1 CES1 APOA1 IFT74 CDC26 CDKN1C ARSA CERS1 ST6GALNAC3 DOK6 CUTA SHLD2 ANKRD1 DOP1B PLK2 RENBP S100A2 TMCC3 ARMC5 TJP3 C4orf17 RTN4R WNT9A SYT9 FAXDC2 CCIN PGR TINAG PNCK JAG2 CPNE5 UPF3A GBX1 DCLRE1B ATG16L2 IL10RA TRIM8 EFNA1 IL24 SERPINB5 TUBB3 TEN1 NPY2R CEMIP IER5L TXNDC12 USP18 MTSS2 GLT1D1 AZIN2 CACNA1B DERL3 TACR2 GLRA3 CBLIF FSD1 COL17A1 SLC18A1 NPAS2 TEKTIP1 DOCK6 MYLK KLK11 CTSV RAB3D SOX18 RNF227 CREG1 CCDC196 CD101 SLC46A3 HSPA5 BCLAF3 BPIFB3 MARCHF8 MAFF ANXA10 PLCE1 AIF1 PLAC8L1 PXT1 BCKDHA SPRY4 NCOA7 F2R SACK1G SH3PXD2B SPMIP2 WDR73 ZNF395 FANCD2 CBFA2T3 ADCY8 SHISAL2A APC2 SLC5A4 RCAN3 KATNAL1 RIMS3 FGFR2 IL10RB CFAP45 TEX29 DSCAML1 ODAPH CASP10 YPEL3 CAMKK1 NEK8 STK10 PDE3B TFF1 TTC39A ANKAR EPCAM VKORC1 PGBD2 THAP8 CEND1 GAB3 CA5A HS3ST5 SERINC2 SLC28A2 GADD45B RGSL1 CASP8 SYT1 BTBD19 NHSL2 ASB16 TMEM267 PIP5K1B REV3L ZNF331 SUSD4 CHRD PDK2 ITPKC SMOX FAM120C FAM43A ZFP36L2 POU6F1 MYO18B SGMS2 ANKS6 SLC22A14 GSC2 C2orf66 PTPRM ASB11 MMP23B APOA2 GNRH1 NPAS1 BMF AXL SLC49A4 PTPN18 SCAPER WDR76 PRSS48 KCNRG TFE3 TSPAN31 BAX ANKRD29 SLC7A9 CFLAR CCND2 TMCO2 ITGA2B NUPR1 SYNDIG1 ADORA2B HTRA3 GSC NDN GDPD3 CCL1 KAZN CAVIN1 FER1L5 PCK2 RASSF6 TRIM10 RHOBTB2 RBP7 TAS2R39 FAM228B NECTIN4 PXDC1 ITGAE PDE10A TPBG SLC1A4 CEBPB PINK1 LPGAT1 EPHB2 CATSPER3 EHF SMIM17 PCBP3 TRIM15 CCR4 THBD ST8SIA2 NUAK2 CTSA ACADM FNIP2 PLEKHM1 TUBB2A RGL1 GABARAPL1 BCAT1 PRXL2B TIAM2 MARCHF10 COL27A1 RNF44 DDIT4 SDCBP2 STMN4 CASQ2 LRRC4C CACNA1H BEAN1 MSC CCDC13 MAML3 ICA1L AHRR ITGAL FAM177B ATXN3 IRS2 TSPAN2 DOCK3 OTX2 OTUD7A PDE8A MSN CDC25B FGD1 NUB1 TCN1 EIF4E3 PMEL CCDC112 PLEKHN1 S100A6 PSPH MEX3B SLC7A1 HSPBAP1 RIBC1 PLA1A TLCD1 CABYR GPR137B OOSP3 DNM1 PPARA ADORA2A S1PR5 RANGRF SLC50A1 SAPCD1 GBA3 PHKA1 NR1D2 MYC SRD5A2 KLHL30 ZNF554 RSPO3 KIF17 DHRS3 MYH7B TMEM255A RXFP4 PTGS1 SPMIP6 MCF2L NFIA TAMALIN ADAMTS15 SCLY KLF11 CAPN11 NFKB1 FLT3LG TRIB3 BCAS4 MR1 APOE HMOX1 EPM2A IL4I1 ADGRG6 PLB1 HAS1 PAQR5 ICAM1 ADGRA2 ANTXR2 TNFRSF9 RASA3 THNSL2 IGFBP2 DYSF ESPNL MEGF6 CTBS SLC2A2 EFNA3 PTGR3 ACAP1 C12orf57 NR2F1 DRC9 TNFRSF1B

Column: mmc5.xlsx-Cluster_HYPO_La-Gene
Genes (275): EFCAB13 PLCXD3 PAPPA FUT4 HNF4A NCKAP5 NDRG3 IL17D ZFPM1 ELOVL5 SLC26A9 NR1I3 NIN LAMA1 PRKG1 CPLANE1 STARD4 RPS6KA5 PLA2G5 CPN1 DLC1 BMP7 GPX6 SF3A2 MME MYL4 FST MPDZ B3GNT7 SPECC1 TJAP1 COL4A2 OSR2 LAMC1 HSPG2 LSS MSRB3 SLC13A5 PDP2 PDE1A LRCH4 NPR1 SLC9A3 SNTG1 LRRC43 HEG1 MANEAL CDC42EP2 AMOTL1 LDLRAD3 COL26A1 CAPN2 MAPT SCARB1 PITX2 CLDN1 STMND1 ARHGEF16 SLC1A1 PTH1R RIPOR2 TTYH2 ADAMTS1 FTCD CARD19 KIRREL1 QSOX1 MTTP ST6GALNAC2 SLC45A4 ADAMTS9 C14orf39 PARS2 EFNB1 SMAD3 CDH2 ZBTB16 LAMA5 IGSF11 FLOT2 SGK1 GSTA4 ZSCAN26 FGFR3 DENND2D BFSP1 PAQR8 PREB RING1 DRG2 TSPAN14 EHD4 REXO4 PECAM1 TM4SF4 ANKH TMEM98 ZNF518B TNFAIP1 EPB41L4A LIFR DGKQ PXDN PREX1 FBLN1 ID2 STON1 HAND2 NID1 HAPLN1 IFNGR1 CLIC6 EXPH5 PSD3 CERS4 SULF2 RADX VIPR1 CYP7B1 PREP AFAP1L2 ADCY6 SATB2 ARMC3 COL4A1 POLD1 RAP1GAP2 MEGF9 GATA6 TEC MSX2 ADAMTSL4 ZNF536 INSIG1 WWTR1 FIGNL2 CCDC137 ARHGAP18 PCBP4 SPNS2 APBB1 COLEC12 MMP14 PITPNM1 SPATS2 HNF1B XRCC3 HABP2 STAT5B EPOP RHOQ COL23A1 TRPV5 EPAS1 ADD3 SERPINB6 RALGPS2 CASTOR1 WWC3 GPRC5B ALPK2 STON2 PPP1R16B SLC34A2 TTC9 FRMD4A TBX3 LAMB1 NOSTRIN DUSP9 SLC17A9 SLC30A4 TIMP4 PALM2AKAP2 STMN2 CELF4 IGF1 GRAP2 ACSS3 P3H1 ANKS4B SLC39A8 WNT11 CRTC3 C9orf152 OGFRL1 CNKSR3 SERPINF2 LRFN2 DENND2B SLC35D1 SLC23A2 AKAP12 EMILIN2 ARFIP2 ARL4C EGFLAM ZNF740 FGF10 E2F5 ISYNA1 MYO9A DAPK1 BMP2 PDZK1 CNNM2 MAP3K5 STX11 SMAD9 TSEN2 PITX1 FOXA2 SRC PPARGC1A PDGFRA FASN SPSB1 RHOU EMP1 SMAD6 C1orf115 FN1 SGTB CREB3L2 PMP22 ACSS2 GATA4 SLC26A3 SERHL2 KLB PHACTR2 FOXA1 SVIL ST3GAL2 EXT1 SLC39A5 FLRT3 LRIG1 TBX20 CHST9 RNASE1 EFNB2 LDLR ME1 CDR2L DKK1 EIF2AK4 C1orf146 ACSF2 TYRO3 SLC6A20 PGD MALT1 RPS6KL1 NRG2 PKIB HSPA12A SMARCA1 ELAC2 RTN4RL1 MAPRE2 SYNPR MPV17L IGSF3 TCIM STOX2 COL24A1 IDO2 SUSD3 SYNE3 NID2 SOX17 GPT2 SLC25A48 GDA
